Source: Rummagene, which extracts columns of genes from supplementary tables. Genes are given as human symbols even where the study used another organism, and not in the table's order.

Genes (444): AACS AADAT ABAT ACAD9 ACO1 ACP5 ADAR ADIPOR2 AFDN AGO2 AKAP3 ALG8 ANKRD13A ANKRD28 ANKRD49 AP5S1 APPL1 ARAF ARFGEF3 ARGLU1 ARHGAP12 ARID1A ARL17B ARMC1 ARMC2 ARMC7 ASB7 ATF4 ATG101 ATP2A2 ATP2B1 ATP5ME ATRN B3GNT2 BAG4 BCAR3 BCKDHB BDH1 BEND4 BIRC6 BNIP3 BOLA3 BTG3 BUD13 C1orf174 C1orf53 C2orf72 CALCOCO1 CARS1 CBLN3 CBS CBX8 CCDC136 CCDC15 CCDC43 CCDC92 CCNH CDC20 CDC50A CDCA4 CDK2 CDK5RAP2 CDKN2A CDKN2C CDPF1 CDR2L CDYL2 CEBPB CENPC CENPH CEP170 CEP350 CEP83 CFAP126 CHD6 CHD7 CHIC1 CHORDC1 CHRAC1 CMA1 CMC1 COMMD5 COQ8B CREB3L1 CRLF3 CROT CUL2 CXADR CYP1A1 CYP46A1 DAG1 DCXR DDIT4 DDX21 DDX28 DDX50 DDX56 DEGS1 DGKQ DHX36 DIPK1B DMAC2 DNAJB6 DOCK1 DPH7 DPP4 DTD1 E2F3 EEF1D ELAC2 ENTPD6 EPPK1 ERGIC1 ESRP1 EXOC2 FAHD2A FAM111B FBXO15 FBXO33 FBXW5 FHDC1 FLNA FLRT1 FMR1 FN3KRP FNBP1 FOXB2 FRG1 FRG2C FYTTD1 G2E3 GADD45B GAS6 GATD3 GCH1 GGH GGNBP2 GLRX5 GNAI2 GNPTAB GOLGA4 GOLM2 GPD2 GPKOW GPR155 GRHL2 GSE1 GTF3C6 GULP1 H2BC11 H2BC13 H3-3A H6PD HIVEP2 HMGN3 HMOX2 HOXB13 HSDL2 HSPB1 ICA1 IFT52 IFTAP IMPACT IMPG1 INPP5A IRF2 IRF5 IRX3 IRX5 ISX JMJD1C JMJD4 KAT6A KAZALD1 KBTBD4 KHDRBS3 KIDINS220 KIF16B KIF20B KLHL1 KRABD3 KRCC1 LDB1 LMO3 LONRF1 LRATD2 LRP2BP LRRC1 LRRC37A2 LTN1 LUZP2 LYPD6 MAGOH MAK MAP9 MARCHF3 MASP2 MCEE MCTP2 METRN METTL4 MFN1 MKRN3 MME MPHOSPH6 MPHOSPH8 MRPS27 MSX2 MTFR2 MYO6 MZB1 NBPF8 NBR1 NCKIPSD NDRG1 NECAP1 NEU4 NFIA NFKBIA NHSL1 NKD2 NOL6 NR1D2 NRGN NRP1 NRSN2 NSD2 NT5C2 NTMT1 NUDT12 NUDT16L1 NUDT6 NUDT8 ORMDL3 OVOL1 PARD3B PCIF1 PDCL3 PDE10A PDGFA PDK1 PEX6 PFAS PFKP PHIP PHYKPL PIGK PLA2G4E PLCXD1 PLEKHD1 PLEKHH3 PMEPA1 PNPLA4 POLE4 POLG POLRMT POTEF POU2F1 PPDPF PPIG PRDM2 PRKD1 PROM2 PRSS22 PSMD7 PTGR3 PTMA PTPN18 PXDN RAB11FIP3 RAI14 RAN RAP2A RARRES1 RASD1 RASEF RBM18 RBM4B REG4 RFK RGS12 RHEB RHOD RHOV RIC8A RILPL2 RLIG1 RNF7 ROBO1 ROBO3 RPF2 RPH3AL RPL14 RPL24 RPS28 RRP1 RRP9 SBNO2 SCLT1 SECTM1 SERINC2 SETBP1 SF1 SF3B3 SHANK2 SIK1 SIVA1 SLAIN2 SLC10A7 SLC15A4 SLC16A2 SLC16A3 SLC19A1 SLC19A2 SLC22A3 SLC25A33 SLC25A38 SLC30A1 SLC35B3 SLC35D2 SLC39A11 SLC39A4 SLC44A1 SLC44A3 SLC4A11 SLC5A4 SLC6A6 SLC7A1 SLC9A8 SLCO4A1 SMARCB1 SMIM1 SMIM2 SMN1 SMPD3 SMPDL3A SNED1 SNX19 SNX24 SNX30 SNX32 SOD1 SPDYE3 SPECC1 SPIDR SPIN1 SPON2 SRC ST14 ST3GAL1 STEAP3 STK24 STK4 STX18 STXBP5 SUDS3 SUSD6 SUV39H2 SVIP SYT4 TAF4B TARBP1 TARS3 TBC1D30 TEAD4 TEC TENT4A TESC TFAP4 TFIP11 TFPI TFRC THBS1 THG1L THNSL2 THRAP3 TIAL1 TICAM1 TIGAR TLE3 TMC3 TMED3 TMEM14A TMEM177 TMEM234 TMEM238 TMEM248 TMEM65 TMEM9 TMPRSS2 TNFAIP3 TNRC18 TPCN2 TPRKB TRERF1 TRIM26 TRMT44 TRMT6 TRMT61A TRPM7 TRPS1 TSPAN9 TTC23 TUBGCP3 UBE2A UBE2M UBE2N UBL7 UCK1 UGDH URM1 USP17L2 USP25 USP32 USP9Y UTY VMA22 WDR5 WSB1 YOD1 ZBTB21 ZC3H18 ZC3HAV1 ZFAT ZFPM1 ZG16B ZNF30 ZNF326 ZNF334 ZNF33B ZNF449 ZNF518B ZNF596 ZNF621 ZNF66 ZNF672 ZNF692 ZNF696 ZNF703 ZNF706 ZNF777 ZNF778 ZNF852 ZSCAN2
Column: Table_8.XLSX-ARA-lincRNAs-Unnamed_10
Caption: The list of 619 ARA-lincRNAs (comprising 1506 transcript isoforms) is given in Supplementary Table **S8**  Click here for additional data file

Genes (448): ABHD11 ABHD17A ACBD3 ACP6 ACRV1 ADAM10 ADD1 ADGRB2 AFDN AGA AGPAT5 AHR AKAP12 AKAP3 AKT2 ALG13 AMIGO2 AMMECR1L AMN1 AMZ1 AMZ2 ANKRD10 ANKRD17 ANO6 ANXA11 AP1G1 AP5M1 ARFGEF3 ARHGDIA ARMC5 ARRDC3 ASB7 ATF6 ATL2 ATP5ME ATPSCKMT B3GNT2 BAMBI BANF1 BARD1 BBS4 BCAR1 BCOR BEND4 BPNT2 C19orf12 CARD19 CCDC174 CCDC34 CCDC88B CCM2 CCNG1 CCNI CD74 CD83 CDH12 CDH26 CDK5RAP1 CDKN2A CDKN2C CENPC CENPE CEP57L1 CEPT1 CERS4 CERT1 CFAP36 CHIC1 CHMP2B CHST12 CHSY1 CKAP2L CLPTM1 CMPK1 CNNM2 COMMD2 COQ2 CPEB4 CROCC CRTC2 CSTF2T CTCF CTDSP1 CTXN1 CWC22 CYB5A CYP46A1 DCTD DDR2 DDX3X DIAPH3 DIMT1 DLX2 DMAC1 DNAH5 DNAJC28 DPH6 DUS1L DUSP23 EIF1AY EIF1B EIF3F EIF3J EIF3L EMC2 EPC2 ERCC4 ERCC6L2 ERICH1 ERMARD ERVFRD-1 ETNK1 ETV3 EXO1 EXO5 EXOC2 EZH2 FAIM FASTKD3 FBP2 FBXL17 FBXL4 FBXO25 FBXO33 FBXO44 FBXW4 FBXW7 FECH FEM1B FGD4 FGFR1 FLNB FOSL2 FRG1 FRG2C FSIP2 FURIN GADD45A GATD3 GBE1 GMDS GNE GOT1 GPCPD1 GPD2 GRHL2 GRK5 GSDMB GTF2E2 GTPBP6 GYG1 H2AC12 HAPSTR1 HCCS HEATR6 HGSNAT HMGB2 HMGCS1 HMGXB4 HNRNPD HNRNPF HNRNPH3 HSPA4 IFTAP IGFBP2 IGSF9 IRF2BPL IZUMO4 JMJD1C KCTD5 KDM5C KIF18A KLF11 KLHL1 KLHL2 KMT2E KPNA2 KRABD4 KRCC1 KRT80 KTN1 LDHD LEMD3 LONRF1 LPCAT1 LRATD2 LRP10 LRRC37A3 MAFB MAP3K2 MAPKAPK5 MARCKS MAT2A MDH2 MEX3B MGAT1 MIMS2 MOCS2 MPC2 MPDZ MRM3 MRPS23 MRPS30 MRPS9 MSL2 MSMP MTMR6 MYC NAA25 NAA30 NAP1L1 NBPF8 NCOA2 NCOA3 NDUFS6 NECAP2 NEU4 NFIC NIPAL1 NRIP1 NTMT1 NUBP1 NUDT12 NUDT19 OGFRL1 ORMDL3 OSMR PAIP1 PALLD PARP12 PATL1 PCCA PDE5A PFDN1 PGBD4 PHKA2 PIERCE1 PIGK PIK3C3 PIP PLAGL2 PMEPA1 POLR2B POLR3G POTEF PPIA PPP1R12A PPP1R13B PRAC1 PRAG1 PRDX6 PRKCA PRKD1 PRMT2 PSEN1 PSMD7 PSMG3 PTGR3 PTPRJ RAB10 RAB28 RAB6A RALGAPB RALGPS2 RANBP17 RANBP9 RAP2B RBM10 RBM24 RBM26 RBM38 RBP2 RELL1 RFC3 RFX3 RNASEH2B RNF126 RNH1 RORA RPIA RPL13 RPL24 RPLP1 RPS12 RPS27A RREB1 RTKN2 RTL6 RUNX2 S100A11 SAMTOR SBDS SCAP SCCPDH SCFD1 SCNN1A SCRN1 SEC61A1 SEC61G SELENOP SEMA3C SENP8 SETD2 SHISA5 SIMC1 SIPA1L2 SKIC3 SLAIN2 SLC16A2 SLC20A1 SLC25A15 SLC25A30 SLC30A1 SLC30A7 SLC33A1 SLC35B3 SLC35D4 SLC38A10 SLC61A1 SLITRK3 SLK SMC2 SMIM20 SMUG1 SNRPF SOCS7 SOD1 SPATA7 SPIN2B SREBF1 SRPRB SRSF6 SSH3 SSR4 ST3GAL5 STAG2 SUGT1 SUPT7L SUV39H2 SVIL SVIP TAF1 TAF12 TARDBP TARS1 TBC1D22A TBX3 TCF20 TCFL5 TDRD3 TFIP11 TFPI TGDS TM2D3 TM4SF1 TMC2 TMC3 TMEM254 TMEM63B TMEM64 TMEM87B TMX1 TNFAIP8 TNFRSF10D TNFSF10 TNRC18 TOR3A TPGS2 TPST1 TRAPPC11 TRMT11 TRPM4 TRPS1 TSHZ1 TSPAN15 TSPAN9 TSSC4 TTC32 TTC39A TTC39B TTLL4 TTLL7 TUBGCP5 TUT4 TXNL4B TYW3 UBAP1 UBE2E1 UBE2M UBE2S UBE3A UBN2 UBQLN2 UFM1 UGDH ULK1 UROS USP1 USP12 USP17L2 USP34 USP35 USP46 UXS1 VAMP1 VAMP3 VDAC1 VDR VEGFA VKORC1L1 WBP11 WBP4 WDR27 WDR33 WDR72 WFS1 WSB1 YTHDC1 ZBTB14 ZC3H13 ZC3H15 ZC3H7A ZCCHC2 ZDHHC2 ZFAT ZFHX3 ZFY ZNF124 ZNF136 ZNF169 ZNF184 ZNF248 ZNF26 ZNF287 ZNF33B ZNF426 ZNF519 ZNF528 ZNF532 ZNF567 ZNF608 ZNF676 ZNF697 ZNF703 ZNF787 ZRANB2 ZSCAN23 ZWINT
Column: Table_8.XLSX-NonA-lincRNAs-Unnamed_9
Caption: The list of 619 ARA-lincRNAs (comprising 1506 transcript isoforms) is given in Supplementary Table **S8**  Click here for additional data file

Genes (873): ABCC1 ABCC4 ABCC6 ABCG1 ABHD17B ABTB2 ACAA1 ACAD8 ACBD3 ACKR3 ACOT9 ACOXL ACP4 ACP5 ACSL3 ACSL6 ACSM1 ACTR3 ADAM11 ADAM22 ADAM28 ADAM7 ADAMTS1 ADAMTS7 ADAMTSL4 ADCY1 ADCY10 ADGRB2 ADGRV1 ADPRM ADRA2A AFF3 AGR2 AIDA AKAP12 AKAP13 AKAP6 ALDH3B2 ALPK1 ALPK3 AMZ1 ANGPT2 ANGPTL7 ANKH ANKRD29 ANKRD37 ANKS1B ANO6 ANO7 ANXA4 APBB1 APOL1 APPBP2 ARF6 ARG2 ARHGAP29 ARHGEF17 ARHGEF2 ARHGEF40 ARMC12 ARRDC1 ARSG ASAP2 ASIC1 ASNS ASPNAT ASRGL1 ATAD2 ATF3 ATG16L2 ATP1A1 ATP1B1 ATP2B1 ATP6V1G1 ATRNL1 ATXN1 ATXN7L1 AUTS2 AZGP1 B3GALNT2 B4GALNT1 BAMBI BARD1 BBC3 BBS4 BCL2L1 BEND4 BEST1 BHLHA15 BICD1 BID BMP8B BMPR1A BRSK2 BST2 BTN3A2 BTN3A3 C14orf93 C15orf40 C1QTNF3 C1QTNF6 C1QTNF9 C1orf116 C1orf21 C2orf76 C6orf132 C8orf44-SGK3 C8orf48 C9orf152 C9orf72 CA11 CADM2 CADPS2 CAMK2D CAMK2N1 CAP2 CAPS CAPZB CARMIL1 CARTPT CASKIN1 CBLL1 CBLN2 CCDC138 CCDC141 CCDC154 CCDC180 CCDC73 CCDC74B CCL5 CCN1 CCN4 CCNB3 CCNJ CD274 CD99 CDC42 CDC42EP3 CDCA7L CDH24 CDH26 CDK18 CDON CDYL CDYL2 CEL CENPV CEP68 CEP97 CERS1 CERT1 CES4A CFAP206 CHRNA2 CHST15 CITED2 CKB CLYBL CMAS CNKSR2 CNN2 COL18A1 COLEC12 CORO2A COX17 CP CPEB3 CPS1 CRACD CREB3L1 CREB3L4 CRISPLD2 CRLF1 CRMP1 CRYM CSF1 CSGALNACT1 CTSH CXCL10 CYB5R2 CYFIP2 CYP11A1 CYP2C18 CYP2U1 CYP46A1 DAPK2 DBI DCAF6 DDB2 DDC DDIT4 DDIT4L DDX60 DENND1C DGKA DHCR24 DHRS2 DIO1 DISP1 DIXDC1 DLEC1 DLG2 DLX1 DLX2 DNAH8 DNAH9 DNAJB9 DNAJC3 DOC2A DONSON DORIP1 DPP4 DPYSL5 DRAM1 DTWD2 DTX3 DUSP1 DUSP2 EAF2 EDEM1 EEIG1 EEPD1 EFCAB12 EFNA5 EHHADH EHMT1 EIF4E3 ELF3 ELFN2 ELK4 ELL2 ELOVL2 ELOVL5 ELOVL7 EML1 EMP1 ENDOD1 ENPP1 ENPP5 ENTREP1 EPDR1 EPHA10 EPHA7 EPS15 ERAP1 ERGIC2 ERI2 ERRFI1 ETV1 ETV6 EVC EXPH5 F3 F5 FAM107B FAM151B FAM177A1 FAM184A FAS FASN FAXDC2 FBLN2 FBXL3 FBXL7 FBXO38 FBXW2 FCGBP FDFT1 FDXR FEZ1 FGD4 FGFR3 FHDC1 FHL3 FKBP5 FNBP1L FNDC10 FOXD4 FRMD4A FRMPD1 FRMPD2 FRRS1 FSBP FTH1 FXYD3 FYN FYRD1 FZD8 GABRE GADD45G GAREM2 GAS2L1 GASK1B GBP7 GCNT1 GDF15 GLB1L2 GLDC GLIPR2 GLMP GLRX2 GLUD1 GLYATL1 GNA12 GNAT2 GNB4 GNMT GOLPH3L GPC3 GPHRA GPR137B GPR158 GPSM2 GRB10 GREB1 GTF2IRD2B GTF3C6 GULP1 H2BC21 H4C16 H4C2 H4C3 HACD2 HEBP2 HERC3 HES1 HES2 HEY1 HGD HK1 HLA-A HLA-DMA HLA-DPA1 HLA-DQB1 HLA-E HMGA1 HMGCR HMGCS1 HMGCS2 HMGXB3 HMOX1 HNRNPLL HOMER2 HPGD HPX HRNR HS6ST1 HSPA12A HSPA4L HSPG2 ICOSLG ID1 ID2 ID3 IDI1 IFI35 IFIH1 IFIT2 IFNGR2 IGF1R IGFBP3 IL15RA IL1RAPL1 INIP INPP4B INSIG1 INSIG2 INTS10 IQCH IQGAP2 IRAK2 IRF1 IRF2BP2 ISG15 ITGB4 ITPR1 JAM3 JMJD1C KANSL1L KBTBD11 KCNAB1 KCND3 KCNG1 KCNMA1 KCNN2 KCNQ1 KCNQ4 KCNS3 KDM4B KHDC1 KIF22 KLC2 KLF11 KLF15 KLF5 KLF6 KLHL1 KLHL35 KLHL5 KLK2 KLK3 KMT2E KNDC1 KRT18 KRT19 KRT8 KRTAP5-1 LAMA1 LAMA3 LAMB1 LAMC1 LAPTM4B LASP1 LAT2 LDLR LDLRAD4 LGALS3BP LGALS8 LIF LIFR LIMCH1 LIN7B LONRF1 LONRF2 LOX LPAR3 LPCAT2 LRCH1 LRG1 LRIG3 LRP1 LRP2BP LRRC20 LRRC4 LRRC75A LRRC8D LRRFIP2 LRRN1 LSM6 LSS LTF LUZP2 MAB21L2 MACIR MAF MAGEA1 MAK MANBA MANEA MAP2 MAP2K1 MAP2K6 MAP3K5 MAP3K6 MAP3K8 MAP7D1 MAP9 MAPRE2 MAPT MARCKS MAST1 MATCAP2 MBD2 MBOAT2 MEAF6 MEGF6 MEIS1 MELTF MERTK MFF MFSD1 MGAT4A MGAT5 MIPEP MKLN1 MLPH MLXIPL MMAA MME MMP11 MMP24 MMP7 MPC2 MPHOSPH9 MRPL15 MT-ND6 MTERF4 MTFP1 MTMR11 MTMR2 MTMR9 MTOR MYBPC1 MYC MYO1B MYO1E N4BP2L2 NAALADL2 NAP1L5 NAT1 NBL1 NCAM2 NCAPD3 NCOA7 NDFIP2 NDRG1 NDUFAF6 NEDD4L NEIL1 NFIL3 NFKB1 NFKBIA NINL NKD2 NLRC5 NNMT NOTCH3 NPC1 NPPC NR4A1 NT5DC1 NUDT4 NUP58 OAF OAS1 OAS3 OASL OCLN ODC1 OLA1 OPTN ORC5 ORM1 ORM2 OTUB2 OTUD7B PACS1 PACSIN1 PAK1IP1 PAM PAQR6 PARD3B PARP8 PARVA PASK PBX1 PCDH1 PCK2 PCOLCE PCYT2 PDE3A PDE9A PDLIM5 PDZD4 PDZK1IP1 PEA15 PEX10 PFKFB2 PGC PGM3 PIAS1 PIERCE2 PIK3IP1 PIN4 PITPNM2 PKIB PKNOX2 PLA2G2A PLA2G4E PLA2G5 PLAAT4 PLK3 PLP1 PLPP1 PLPP2 PLPP5 PLPP6 PLS1 PMEPA1 PNMA1 POMP POTEF PPA2 PPFIA2 PPFIBP1 PPFIBP2 PPHLN1 PPM1A PPM1D PPM1K PPP1R9A PRAC1 PRAG1 PRDX6 PRIM1 PRKAR1B PRKCA PRKCH PRKD1 PRMT9 PROCR PRRG4 PRSS22 PRSS23 PSMG4 PTGER4 PTPDC1 PTPN21 PTPN4 PTPRG PTPRM PTPRN2 PXDN QSER1 RAB3B RAI14 RALGPS1 RAMAC RAP1GAP RAP2B RASSF5 RBIS RBM45 RCN2 RELB REPS2 RETREG1 RFPL2 RFX3 RHOBTB2 RHOU RIGI RIN2 RLN1 RMC1 RNASE4 RNF115 RNF144A RNF144B RNF148 RNF2 ROBO1 RPGRIP1 RPL31 RPS27 RPS6KA3 RTN4RL1 RUSC1 S100A11 SALL2 SASH1 SAT1 SAYSD1 SCAP SCFD1 SCNN1G SCOC SDC2 SDC4 SDCBP2 SEC14L2 SEC22A SEC61G SECTM1 SELENOP SERPINE2 SERPINI1 SERTAD1 SESN2 SESN3 SGK1 SGMS1 SGSM1 SGSM2 SH3TC1 SIAE SLC10A7 SLC12A2 SLC13A3 SLC15A2 SLC16A10 SLC16A6 SLC1A1 SLC22A23 SLC25A16 SLC25A20 SLC26A2 SLC26A7 SLC2A3 SLC30A4 SLC35F2 SLC38A4 SLC41A1 SLC45A2 SLC45A3 SLC50A1 SLC5A4 SLC6A9 SLC7A11 SLC7A2 SLFN5 SMAD1 SMAD3 SMAD6 SMAD7 SMAD9 SMPD2 SMS SNAI2 SNCG SNED1 SNRPB2 SNW1 SNX16 SNX25 SOAT1 SOBP SOCS2 SORBS1 SORBS2 SORD SORL1 SOWAHB SOX9 SPACA9 SPAG17 SPATA18 SPATA24 SPATA6L SPCS3 SPDEF SPECC1 SPEF2 SPINK9 SPOCK1 SPP2 SPRY1 SPRYD7 SRCIN1 SSR3 ST6GALNAC1 ST6GALNAC4 ST7 STARD4 STC2 STEAP4 STING1 STK17B STK39 STX18 STXBP5L SUMF1 SUSD6 SV2A SWT1 SYBU SYCP3 SYNJ1 SYTL2 TAOK3 TBC1D4 TBC1D8 TBX15 TCAF1 TCIM TENM1 TESC TFPI TG TGM2 THYN1 TIPARP TM4SF1 TMCC3 TMEM100 TMEM116 TMEM121B TMEM144 TMEM14B TMEM164 TMEM184C TMEM59L TMEM79 TMEM87B TMOD2 TMOD3 TMPRSS13 TMPRSS2 TMTC2 TNFRSF10D TNFRSF21 TNFSF15 TNRC18 TNS4 TOMM34 TP53 TPD52 TPST2 TRAF5 TRIB1 TRIM14 TRIM24 TRIM3 TRIM36 TRMT6 TRPM8 TRPS1 TSC22D1 TSKU TSPAN13 TSPAN5 TTC39B TTK TTYH2 TUBA3D TUBA3E TULP4 TUT7 TWIST1 TXNIP UACA UAP1 UBA7 UBE2E1 UBE2G1 UBE2J1 UBE2L6 UGT2B11 UGT2B15 UGT2B17 ULBP1 ULBP2 UNC5C UPK3A USP33 VANGL2 VLDLR VOPP1 VPS26B VSIG10L WDFY2 WDR88 WDR93 WIPI1 WLS WNK2 WNT10B WWC1 WWTR1 YIPF1 ZBED5 ZBTB10 ZBTB16 ZBTB20 ZBTB24 ZBTB38 ZBTB45 ZCCHC9 ZDHHC14 ZDHHC2 ZNF18 ZNF322 ZNF350 ZNF385B ZNF615 ZNF626 ZNF649 ZNF652 ZNF704 ZNF827 ZNF841 ZNG1A ZSCAN31
Column: Table_5.XLSX-protein_coding_androgen_resp-Unnamed_2
Caption: 1000 differentially expressed protein-coding genes (606 up-regulated and 394 down-regulated) (Figure 1F) (Supplementary Table **S5**)  Click here for additional data file

Paper: PMC5985396
